Paper: PMC8265123
Gene lists read by software from the paper's tables and supplementary files (Rummagene). Names were converted to human gene symbols, whatever the organism studied; row order is not kept.

Column: 12935_2021_2070_MOESM1_ESM.xlsx-Table_S2-Table_S2_The_forward_and_reverse_primers_for_qRT-PCR
Caption: Four retrospective CRC cohorts were enrolled from Gene Expression Omnibus (GEO, http://www.ncbi.nlm.nih.gov/geo) database, including GSE**1**  Additional file 1: Table S1. Details of baseline information in GSE143985, GSE17536, GSE29621, GSE92921 and qRT-PCR data from 66 samples, respectively. Table S2. The forward and reverse primers for qRT-PCR. Table S3. Univariate Cox results of four cohorts revealed a total of 13 stable genes (red mark) were significantly associated with RFS
Genes (7): GAPDH KRT33B MIDEAS NDRG1 NTAQ1 PPP1R13L PPP2R1B

Column: 12935_2021_2070_MOESM1_ESM.xlsx-Table_S3-Table_S3_Univariate_Cox_results_of_four_cohorts_revealed_a_total_of_13_stable_genes_red_mark_were_significantly_associated_with_RFS
Genes (13): ARRDC4 ATG14 KDM3A KRT33B MIDEAS MTMR3 NDRG1 NTAQ1 PPP1R13L PPP2R1B RSF1 SEMA4B SERTAD2
